Paper: PMC4171643
Gene lists read by software from the paper's tables and supplementary files (Rummagene). Names were converted to human gene symbols, whatever the organism studied; row order is not kept.

Column: oncotarget-05-6453-s001.pdf-0-Gene_Name
Caption: to a low dose of 20 nm AuNPs (5μg) (physicochemical characterization is provided in **Fig. S1**)
Genes (8): ABCG2 ALDH1A1 CD24 CD44 GAPDH POU5F1 PROM1 SOX2
